Source: Rummagene, which extracts columns of genes from supplementary tables. Genes are given as human symbols even where the study used another organism, and not in the table's order.

Genes (15): HMOX1, CASP3, ESR1, NOS2, VCAM1, IL6, TNF, STAT1, AKT1, MAPK8, PTGS2, PPARG, ICAM1, CAT, HSP90AA1
Column: medi-102-e36073.nxml--Target
Caption: After finding **3**  Analysis results of core target network topology (top 15 of degree)IL6AKT1TNFPTGS2CASP3PPARGCATHSP90AA1HMOX1MAPK8ESR1ICAM1VCAM1NOS2STAT1

Paper: PMC10659699
